Gene lists read by software from the paper's tables and supplementary files (Rummagene). Names were converted to human gene symbols, whatever the organism studied; row order is not kept.

Genes (12): PTPN14, FOXD4, MOG, PRIM2, MTURN, INPP4A, HIGD2A, ST3GAL4, GJC2, MNT, PTGER3, PALS1
Column: supp_jem.20130736_JEM_20130736_TableS2.xlsx-sig6nolsc_txt-Unnamed_540
Caption: Supplemental Material

Genes (11): HIP1R, MON1A, PTGES, MRPS6, ELMOD2, PTPRJ, FOXO3, GJA4, PRKAR1A, MPP4, ST6GALNAC2
Column: supp_jem.20130736_JEM_20130736_TableS2.xlsx-sig6nolsc_txt-Unnamed_541
Caption: Supplemental Material

Genes (12): CCNL1, ELOVL7, PPIP5K1, GLI4, MRE11, IRAK1, MSI2, PTPRK, FOXQ1, PTGS1, MTARC2, STAM
Column: supp_jem.20130736_JEM_20130736_TableS2.xlsx-sig6nolsc_txt-Unnamed_542
Caption: Supplemental Material

Genes (12): PUM1, IRF3, FPGS, STIL, PTP4A3, GLS2, MRPL28, EMB, PRPS2, H4C5, MSN, MPHOSPH10
Column: supp_jem.20130736_JEM_20130736_TableS2.xlsx-sig6nolsc_txt-Unnamed_543
Caption: Supplemental Material

Genes (12): PRPSAP1, MRPL51, MRE11, ITGA3, PTPN12, EML1, NECTIN2, MSRB2, STK17B, FRMD6, NOP53, HK1
Column: supp_jem.20130736_JEM_20130736_TableS2.xlsx-sig6nolsc_txt-Unnamed_544
Caption: Supplemental Material

Genes (12): STK3, EML4, MRPS12, MRPL57, PRELID1, FSCN1, ITGB4, PTPN3, CYTH2, GMFG, ZBTB48, MTAP
Column: supp_jem.20130736_JEM_20130736_TableS2.xlsx-sig6nolsc_txt-Unnamed_545
Caption: Supplemental Material

Genes (11): MRPS18A, MRPL12, HLA-A, FST, PTPRE, CYTH3, ITM2C, STS, EN1, PYGL, GMPPA
Column: supp_jem.20130736_JEM_20130736_TableS2.xlsx-sig6nolsc_txt-Unnamed_546
Caption: Supplemental Material

Genes (11): HLA-B, FSTL3, NECTIN3, MRPL17, MTDH, ITPR3, PSEN1, MRS2, GNAT1, STYXL1, ENO2
Column: supp_jem.20130736_JEM_20130736_TableS2.xlsx-sig6nolsc_txt-Unnamed_547
Caption: Supplemental Material

Genes (12): GNL1, QPCT, FTSJ3, HLA-C, MTHFD1L, MRPL2, MTHFR, RAB20, ENPP7, PSMD11, SVIL, JRK
Column: supp_jem.20130736_JEM_20130736_TableS2.xlsx-sig6nolsc_txt-Unnamed_548
Caption: Supplemental Material

Genes (11): MTMR11, GOLGA2, PSRC1, ENTPD1, RAB10, JUNB, RAB27A, FUBP1, MRPL21, HLA-DQB1, SWAP70
Column: supp_jem.20130736_JEM_20130736_TableS2.xlsx-sig6nolsc_txt-Unnamed_549
Caption: Supplemental Material

Genes (12): HLA-E, MX1, MUC13, GP9, RAB11A, PTAR1, FUS, MRPL24, RAB3GAP1, SYNE2, EPB41, JUND
Column: supp_jem.20130736_JEM_20130736_TableS2.xlsx-sig6nolsc_txt-Unnamed_550
Caption: Supplemental Material

Genes (12): MUC17, MYADM, MRPL28, FUT1, EPB41L1, HLA-F, TAP1, RAB5A, GPATCH3, ANOS1, RAB14, PTP4A1
Column: supp_jem.20130736_JEM_20130736_TableS2.xlsx-sig6nolsc_txt-Unnamed_551
Caption: Supplemental Material

Genes (12): MYCN, TAP2, FXR2, TUBA1B, RAB24, MUC3B, EPB41L3, RAB9A, GPATCH4, PTPN9, MRPL3, HLA-G
Column: supp_jem.20130736_JEM_20130736_TableS2.xlsx-sig6nolsc_txt-Unnamed_552
Caption: Supplemental Material

Genes (11): TAPBP, FXYD5, MYCT1, RALB, GPC2, CDHR5, RAB28, KCNF1, PTTG1, MRPL30, EPB41L4B
Column: supp_jem.20130736_JEM_20130736_TableS2.xlsx-sig6nolsc_txt-Unnamed_553
Caption: Supplemental Material

Genes (12): FZR1, PWP1, RAB3IP, MNX1, RAPGEF5, MYADM, MRPL34, GPD1, EPHB4, MYL10, TAPBPL, KCNN4
Column: supp_jem.20130736_JEM_20130736_TableS2.xlsx-sig6nolsc_txt-Unnamed_554
Caption: Supplemental Material

Genes (12): RBMS1, G0S2, MYBL1, KCTD13, TBC1D2, MRPL36, QKI, HNF4A, ERC1, GPI, EPHB6, MYLIP
Column: supp_jem.20130736_JEM_20130736_TableS2.xlsx-sig6nolsc_txt-Unnamed_555
Caption: Supplemental Material

Genes (12): ADGRD2, HNRNPUL1, TBC1D2B, RAC1, MRPL38, RAB23, RFK, KCTD5, ESX1, MYLK, COPS9, GABPB2
Column: supp_jem.20130736_JEM_20130736_TableS2.xlsx-sig6nolsc_txt-Unnamed_556
Caption: Supplemental Material

Genes (10): HOMER2, MRPL4, MYF5, GPR150, RAB3A, KDELR2, TBC1D8, RAD23B, MYO5C, GADD45A
Column: supp_jem.20130736_JEM_20130736_TableS2.xlsx-sig6nolsc_txt-Unnamed_557
Caption: Supplemental Material

Genes (11): NAB1, GPR161, RGS14, RALA, PSMC3IP, GAL, RAB42, MYL9, MRPL52, KDELR3, ETV5
Column: supp_jem.20130736_JEM_20130736_TableS2.xlsx-sig6nolsc_txt-Unnamed_558
Caption: Supplemental Material

Genes (12): RAD18, GPR162, EVC2, TCF15, EMC1, NAB2, MRPS11, RGS16, HOXC10, RANBP9, GALE, MYL10
Column: supp_jem.20130736_JEM_20130736_TableS2.xlsx-sig6nolsc_txt-Unnamed_559
Caption: Supplemental Material

Genes (12): MLEC, CSGALNACT2, TCP11L1, MYLK, HOXC11, MRPS12, GPR20, RANGAP1, NAP1L3, EVL, RHOG, RAD21
Column: supp_jem.20130736_JEM_20130736_TableS2.xlsx-sig6nolsc_txt-Unnamed_560
Caption: Supplemental Material

Genes (12): RHOQ, RAP1GAP2, RAD51, GPER1, RAP1B, TES, RUBCN, MRPS17, EXOSC1, HOXC6, NBEA, MYNN
Column: supp_jem.20130736_JEM_20130736_TableS2.xlsx-sig6nolsc_txt-Unnamed_561
Caption: Supplemental Material

Genes (11): GPR4, MYO1C, MRPS18C, RING1, RASSF1, EXT1, PLAAT2, TFPI2, AREL1, NBEAL2, RAD51AP1
Column: supp_jem.20130736_JEM_20130736_TableS2.xlsx-sig6nolsc_txt-Unnamed_562
Caption: Supplemental Material

Genes (12): RAD51C, HSD17B4, FFAR1, RASSF5, MYO7A, NBR1, GART, KIAA0319, EXTL2, RIPK4, TGFA, MRPS22
Column: supp_jem.20130736_JEM_20130736_TableS2.xlsx-sig6nolsc_txt-Unnamed_563
Caption: Supplemental Material

Genes (11): GPR42, TMEM132A, MYO7B, RFK, GBA2, MRPS23, NCKAP1L, RAD54L, RRP8, MED13, EZH2
Column: supp_jem.20130736_JEM_20130736_TableS2.xlsx-sig6nolsc_txt-Unnamed_564
Caption: Supplemental Material

Genes (12): GPRC5B, RND1, PRRC2B, MRPS26, MYOG, NCOR2, TLE2, F11R, NOP16, RAN, GCNT1, RGS2
Column: supp_jem.20130736_JEM_20130736_TableS2.xlsx-sig6nolsc_txt-Unnamed_565
Caption: Supplemental Material

Genes (10): RND3, GPRC5C, KAT5, NDFIP1, RANGAP1, GDF1, RHOB, F8A1, TMEM80, MRPS30
Column: supp_jem.20130736_JEM_20130736_TableS2.xlsx-sig6nolsc_txt-Unnamed_566
Caption: Supplemental Material

Genes (11): MRPS5, RNF19A, RHOU, CCDC136, GDF15, GRAMD1A, HTRA1, NDN, TMOD2, FA2H, RASGEF1A
Column: supp_jem.20130736_JEM_20130736_TableS2.xlsx-sig6nolsc_txt-Unnamed_567
Caption: Supplemental Material

Genes (11): TNFAIP1, MRPS9, HYOU1, RHPN2, NDST1, NAV2, GRAP2, FAF1, GDI1, RNF41, RBBP8
Column: supp_jem.20130736_JEM_20130736_TableS2.xlsx-sig6nolsc_txt-Unnamed_568
Caption: Supplemental Material

Genes (12): GRIK1, RNF19B, NEDD4, RBM8A, RIPK3, MSH5, SBNO2, TNFAIP8, NCAM1, RRP9, FAHD2A, GFPT1
Column: supp_jem.20130736_JEM_20130736_TableS2.xlsx-sig6nolsc_txt-Unnamed_569
Caption: Supplemental Material

Genes (11): NCKIPSD, FAIM, GRIK5, ICA1, GGT7, TNFRSF21, MSTO1, RNASET2, RPH3AL, NFAT5, RCCD1
Column: supp_jem.20130736_JEM_20130736_TableS2.xlsx-sig6nolsc_txt-Unnamed_570
Caption: Supplemental Material

Genes (11): TNNT1, NFIC, GJB2, RND2, RDH11, NCR3, GRIN1, ICOSLG, MCAT, RPS6KA3, UBALD1
Column: supp_jem.20130736_JEM_20130736_TableS2.xlsx-sig6nolsc_txt-Unnamed_571
Caption: Supplemental Material

Genes (12): RNF126, GRIN2C, GJB3, MTERF3, RRAS2, RECQL4, CEMIP, TRADD, UBALD2, ID3, NFIX, NDRG2
Column: supp_jem.20130736_JEM_20130736_TableS2.xlsx-sig6nolsc_txt-Unnamed_572
Caption: Supplemental Material

Genes (12): TAFA5, GRK6, MTHFD1, RERE, MEAK7, TRAPPC4, BEX3, RSAD2, GJB5, IDH2, RNF20, NFAM1
Column: supp_jem.20130736_JEM_20130736_TableS2.xlsx-sig6nolsc_txt-Unnamed_573
Caption: Supplemental Material

Genes (12): NINJ1, GRM5, INTS5, IDH3A, NFATC1, TRIM14, RFC2, GJB6, RNF6, FAM20B, MXI1, RTN3
Column: supp_jem.20130736_JEM_20130736_TableS2.xlsx-sig6nolsc_txt-Unnamed_574
Caption: Supplemental Material

Genes (12): IDS, HHIPL2, TRIM34, ROPN1L, MYBBP1A, GK, NFATC4, RFC4, FAM110D, RTN4, FAM20C, NIT1
Column: supp_jem.20130736_JEM_20130736_TableS2.xlsx-sig6nolsc_txt-Unnamed_575
Caption: Supplemental Material

Genes (11): S100A2, GSDMB, NFIC, MYC, CALHM2, TRIT1, NKX2-3, CCDC47, KLC2, RGS3, IDUA
Column: supp_jem.20130736_JEM_20130736_TableS2.xlsx-sig6nolsc_txt-Unnamed_576
Caption: Supplemental Material

Genes (12): NFIX, TRMU, S100A8, IER2, GSG1, KLF3, NAGPA, RHEB, HAUS6, NLGN2, RPE, GLI4
Column: supp_jem.20130736_JEM_20130736_TableS2.xlsx-sig6nolsc_txt-Unnamed_577
Caption: Supplemental Material

Genes (12): TRPV6, HPDL, NGB, S100A9, RHOBTB3, RRAS2, NAA15, GSK3A, FAM43B, KLF4, IFI35, NMI
Column: supp_jem.20130736_JEM_20130736_TableS2.xlsx-sig6nolsc_txt-Unnamed_578
Caption: Supplemental Material

Genes (12): TRNAU1AP, TENT5A, GLS2, RRM2, RHPN1, NASP, GTF3C2, S100P, NHLH1, KLF5, IGDCC4, IFIH1
Column: supp_jem.20130736_JEM_20130736_TableS2.xlsx-sig6nolsc_txt-Unnamed_579
Caption: Supplemental Material

Genes (12): COLGALT1, IFIT1, RNF126, TSC22D1, NUCLEOLIN, FAM50A, ZC3H18, GTPBP1, SAMD4A, KLC1, RTN3, NOTCH1
Column: supp_jem.20130736_JEM_20130736_TableS2.xlsx-sig6nolsc_txt-Unnamed_580
Caption: Supplemental Material

Genes (12): FAM53A, IFIT3, KPNA4, NIN, TSPAN12, RNF141, RTN4, GLTP, SAT1, GTSE1, NCLN, NPC1
Column: supp_jem.20130736_JEM_20130736_TableS2.xlsx-sig6nolsc_txt-Unnamed_581
Caption: Supplemental Material

Genes (12): NPR2, IFITM1, KRAS, NKD1, S100A10, GUSB, NXPE3, TTC9, NDUFS1, SCCPDH, GMEB2, RBM39
Column: supp_jem.20130736_JEM_20130736_TableS2.xlsx-sig6nolsc_txt-Unnamed_582
Caption: Supplemental Material

Genes (12): NR1D2, KRT4, S100A11, GYG2, IFITM2, TTLL7, NEFH, TLCD3A, RNPC3, SCFD1, GMPPB, NKX3-1
Column: supp_jem.20130736_JEM_20130736_TableS2.xlsx-sig6nolsc_txt-Unnamed_583
Caption: Supplemental Material

Genes (12): TUBB2A, KRT7, GNA15, CCNQ, SCLY, S100A14, IFITM3, NETO2, NRIP1, H1-7, RNPS1, NKX6-1
Column: supp_jem.20130736_JEM_20130736_TableS2.xlsx-sig6nolsc_txt-Unnamed_584
Caption: Supplemental Material

Genes (11): SAA1, SNUPN, IGF2R, SCO2, NRK, H2AX, NFIA, TUFT1, GNAI3, NME7, GAREM2
Column: supp_jem.20130736_JEM_20130736_TableS2.xlsx-sig6nolsc_txt-Unnamed_585
Caption: Supplemental Material

Genes (11): NSG1, SAA4, NGRN, KRT86, GNL1, UBAP2, NMNAT3, H3-3A, IGFBP3, LSM14A, AIMP1
Column: supp_jem.20130736_JEM_20130736_TableS2.xlsx-sig6nolsc_txt-Unnamed_586
Caption: Supplemental Material

Genes (11): LAD1, UBE2A, IGFBP4, NT5C1B, GNL2, CCDC68, HAAO, ESYT3, SAT1, NIPAL3, ZC3H18
Column: supp_jem.20130736_JEM_20130736_TableS2.xlsx-sig6nolsc_txt-Unnamed_587
Caption: Supplemental Material

Genes (11): GARIN4, UBE2L6, RPA2, SEC14L2, NPPA, NT5C3B, LAMA5, SNU13, IL13RA1, GNL3, MSMO1
Column: supp_jem.20130736_JEM_20130736_TableS2.xlsx-sig6nolsc_txt-Unnamed_588
Caption: Supplemental Material

Genes (12): SEC23B, CXCL8, SC5D, HAND2, NKIRAS1, NRIP2, UBE4A, LAMC1, RPL13A, NUMA1, GOLGA2, FAM78A
Column: supp_jem.20130736_JEM_20130736_TableS2.xlsx-sig6nolsc_txt-Unnamed_589
Caption: Supplemental Material

Genes (11): LAMC2, GOLGA3, FAM81A, UGP2, SCARB2, HACL2, NRP2, HAX1, RPL27A, SEC61A1, NLE1
Column: supp_jem.20130736_JEM_20130736_TableS2.xlsx-sig6nolsc_txt-Unnamed_590
Caption: Supplemental Material

Genes (11): NLN, UGT8, HBEGF, GOLT1B, IMP3, RPS25, NSMAF, SENP5, SHISA5, FAM89A, LARP6
Column: supp_jem.20130736_JEM_20130736_TableS2.xlsx-sig6nolsc_txt-Unnamed_591
Caption: Supplemental Material

Genes (11): MSRB1, ING1, NTNG2, SDC1, LDLR, FAM8A1, UPF2, GOSR1, RRM1, HBQ1, NME1
Column: supp_jem.20130736_JEM_20130736_TableS2.xlsx-sig6nolsc_txt-Unnamed_592
Caption: Supplemental Material

Genes (10): NUCKS1, SDC4, INSIG1, CIBAR1, LEF1, GOT1, SERPINA3, NME4, RRM2, UPK3B
Column: supp_jem.20130736_JEM_20130736_TableS2.xlsx-sig6nolsc_txt-Unnamed_593
Caption: Supplemental Material

Genes (11): NOB1, OAS2, RUNX1, ENTR1, MBOAT7, UPP1, SERPINB8, IQGAP2, TSLIG3B, GP2, NUDT10
Column: supp_jem.20130736_JEM_20130736_TableS2.xlsx-sig6nolsc_txt-Unnamed_594
Caption: Supplemental Material

Genes (11): NUDT16L1, LGALS1, NOC2L, IRF2, SERPINH1, GPATCH4, HES4, VEGFA, SAP30, SEC14L2, FANCA
Column: supp_jem.20130736_JEM_20130736_TableS2.xlsx-sig6nolsc_txt-Unnamed_595
Caption: Supplemental Material

Genes (12): OAZ2, IRF3, SEC23A, PPP6R3, LGALS3BP, NOC3L, FARP1, NUDT4, VGLL1, GPD1, SFN, HHLA2
Column: supp_jem.20130736_JEM_20130736_TableS2.xlsx-sig6nolsc_txt-Unnamed_596
Caption: Supplemental Material

Genes (11): OGFR, LHFPL6, HIC1, SH3GL1, IRF7, SEC63, FBF1, SCML1, BEST1, GPD2, NUMBL
Column: supp_jem.20130736_JEM_20130736_TableS2.xlsx-sig6nolsc_txt-Unnamed_597
Caption: Supplemental Material

Genes (12): SECTM1, OMA1, SH3TC1, NOL10, SDC1, LIF, FBLN5, IRGQ, HIC2, GPR107, NUP214, VPS11
Column: supp_jem.20130736_JEM_20130736_TableS2.xlsx-sig6nolsc_txt-Unnamed_598
Caption: Supplemental Material

Genes (11): SEPHS1, SELENOW, HIF1AN, ADGRF4, LIG4, ISG20, FBRS, OPRL1, SHB, NOP56, OAZ2
Column: supp_jem.20130736_JEM_20130736_TableS2.xlsx-sig6nolsc_txt-Unnamed_599
Caption: Supplemental Material

Genes (10): HIF3A, OSBPL1A, SERPINB3, LIMS1, SERINC3, IRF9, PUF60, FBXL14, NOL6, GPR153
Column: supp_jem.20130736_JEM_20130736_TableS2.xlsx-sig6nolsc_txt-Unnamed_600
Caption: Supplemental Material

Genes (11): FBXL16, WSB1, HIGD2A, ITGA3, OGG1, OSBPL9, NOL8, LIPA, KMT5A, SRSF9, GPR161
Column: supp_jem.20130736_JEM_20130736_TableS2.xlsx-sig6nolsc_txt-Unnamed_601
Caption: Supplemental Material

Genes (12): SFPQ, PRMT5, P2RY14, FBXL20, OSGIN1, LSR, SLC52A2, ITGB2, GAR1, HINT3, SFTPA1, YME1L1
Column: supp_jem.20130736_JEM_20130736_TableS2.xlsx-sig6nolsc_txt-Unnamed_602
Caption: Supplemental Material

Genes (12): ITGB4, SLC12A7, NHP2, ZBTB38, SFTPD, LMBRD1, PADI4, FBXO21, SRSF3, H2AC4, OLFM4, TPRA1
Column: supp_jem.20130736_JEM_20130736_TableS2.xlsx-sig6nolsc_txt-Unnamed_603
Caption: Supplemental Material

Genes (11): SRSF5, ITM2B, SGPL1, FBXO25, LMNA, ZC3HAV1, H2AC17, NOLC1, PAIP2, SLC16A1, MCHR1
Column: supp_jem.20130736_JEM_20130736_TableS2.xlsx-sig6nolsc_txt-Unnamed_604
Caption: Supplemental Material

Genes (12): NOP58, CREBZF, OTUD5, SRSF7, GPR39, FBXO31, LMO7, ITM2C, CTR9, H4C13, PAK1, SLC23A2
Column: supp_jem.20130736_JEM_20130736_TableS2.xlsx-sig6nolsc_txt-Unnamed_605
Caption: Supplemental Material

Genes (11): OVOL2, PAQR7, FBXO33, ZFP36, ITPKB, LMTK2, H2AC18, SH3BGRL2, FFAR1, SLC25A28, SGCD
Column: supp_jem.20130736_JEM_20130736_TableS2.xlsx-sig6nolsc_txt-Unnamed_606
Caption: Supplemental Material

Genes (11): ZNF248, PARD3B, SHKBP1, NOX5, JUNB, GPRC5A, P2RY14, H4C14, SGO2, FBXO34, SLC25A32
Column: supp_jem.20130736_JEM_20130736_TableS2.xlsx-sig6nolsc_txt-Unnamed_607
Caption: Supplemental Material

Genes (10): SLC2A6, CTR9, SCAPER, NIPAL3, H2AC25, GRB7, SHOC2, JUND, PARD6G, FBXO41
Column: supp_jem.20130736_JEM_20130736_TableS2.xlsx-sig6nolsc_txt-Unnamed_608
Caption: Supplemental Material

Genes (10): SLC39A4, PACSIN3, ZNF331, TUBA1B, GRIK1, NPM1, FBXO42, H3-4, PARP12, SH3GL2
Column: supp_jem.20130736_JEM_20130736_TableS2.xlsx-sig6nolsc_txt-Unnamed_609
Caption: Supplemental Material

Genes (11): SHC1, OAF, PARP14, KAZALD1, SLC4A7, FBXO45, ZNF43, SIX1, PAK2, GRIK5, HK2
Column: supp_jem.20130736_JEM_20130736_TableS2.xlsx-sig6nolsc_txt-Unnamed_610
Caption: Supplemental Material

Genes (11): NUCKS1, HK3, SHCBP1, FBXO9, GRPEL1, PARP3, ZNF443, SLC6A6, SIX3, KCNE4, PALM2AKAP2
Column: supp_jem.20130736_JEM_20130736_TableS2.xlsx-sig6nolsc_txt-Unnamed_611
Caption: Supplemental Material

Genes (9): FBXW4, PARP6, KCNMA1, HKDC1, PAOX, SLC10A2, NUDT9, SLC7A1, GSDMB
Column: supp_jem.20130736_JEM_20130736_TableS2.xlsx-sig6nolsc_txt-Unnamed_612
Caption: Supplemental Material

Genes (10): PAPPA, NUFIP1, PARP9, FCHO2, KCNN4, PFDN6, SLC7A11, GSN, SLC67A1, SKP2
Column: supp_jem.20130736_JEM_20130736_TableS2.xlsx-sig6nolsc_txt-Unnamed_613
Caption: Supplemental Material

Genes (11): SLC25A30, HLA-DQB1, GSTO1, NUP35, PAPSS2, KCTD2, SLCO2A1, FCN2, SLBP, LONRF3, PBXIP1
Column: supp_jem.20130736_JEM_20130736_TableS2.xlsx-sig6nolsc_txt-Unnamed_614
Caption: Supplemental Material

Genes (11): KDELR1, KAT2B, GSTP1, SMAD3, NXT1, DOHH, SLC17A2, LOXL1, FEM1A, PARVB, SLC25A5
Column: supp_jem.20130736_JEM_20130736_TableS2.xlsx-sig6nolsc_txt-Unnamed_615
Caption: Supplemental Material

Genes (10): ADGRL2, OPA1, SLC27A4, SMARCD1, GTF2IRD1, PCDHGA12, PAWR, KDELR2, SLC22A3, FEN1
Column: supp_jem.20130736_JEM_20130736_TableS2.xlsx-sig6nolsc_txt-Unnamed_616
Caption: Supplemental Material

Genes (11): SIGMAR1, LPP, PBX2, PCDHGB4, KDELR3, SMTN, GTPBP1, FERD3L, HMGB2, SLC28A3, SLC25A27
Column: supp_jem.20130736_JEM_20130736_TableS2.xlsx-sig6nolsc_txt-Unnamed_617
Caption: Supplemental Material

Genes (11): PCDHGC3, SMURF1, HMX1, KEAP1, GTPBP2, LRP10, SLC25A36, PBXIP1, ORC5, FGF20, SLC2A1
Column: supp_jem.20130736_JEM_20130736_TableS2.xlsx-sig6nolsc_txt-Unnamed_618
Caption: Supplemental Material

Genes (11): OSGEPL1, GTPBP4, HNF4A, SLC31A2, KIAA0040, SLC38A2, SNX6, PCBP3, LRP3, FGF22, PCDHGC4
Column: supp_jem.20130736_JEM_20130736_TableS2.xlsx-sig6nolsc_txt-Unnamed_619
Caption: Supplemental Material

Genes (11): LRP5, PCDH1, SOCS2, DELE1, FGF9, HNRNPA0, SLC35F5, SLC39A10, PCDHGC5, GUSB, P2RX5
Column: supp_jem.20130736_JEM_20130736_TableS2.xlsx-sig6nolsc_txt-Unnamed_620
Caption: Supplemental Material

Genes (9): PCMTD1, LRP8, SLC39A8, PCGF2, SLC44A2, SOCS3, FGFR1, TRIAP1, HNRNPM
Column: supp_jem.20130736_JEM_20130736_TableS2.xlsx-sig6nolsc_txt-Unnamed_621
Caption: Supplemental Material

Genes (11): PCMTD2, PCSK7, RUBCN, CEP43, PA2G4, SP100, SLC40A1, TSKU, H3-3B, SMARCB1, HOXA3
Column: supp_jem.20130736_JEM_20130736_TableS2.xlsx-sig6nolsc_txt-Unnamed_622
Caption: Supplemental Material

Genes (11): PCYT1A, HARS1, HR, SLC41A3, KIAA0513, LRRC8E, SP110, PCP4L1, SMARCD1, PABPC4, FGFR2
Column: supp_jem.20130736_JEM_20130736_TableS2.xlsx-sig6nolsc_txt-Unnamed_623
Caption: Supplemental Material

Genes (11): PDE11A, HAVCR2, PRRC2B, FGFR3, PAICS, LSS, SMC4, SLC44A3, AGFG2, PDE4B, SPAG4
Column: supp_jem.20130736_JEM_20130736_TableS2.xlsx-sig6nolsc_txt-Unnamed_624
Caption: Supplemental Material

Genes (11): SLC44A4, PAK1IP1, SPAG9, LTBR, HBEGF, PDE6H, ATG13, FGFRL1, PDE4A, HRH3, SMTN
Column: supp_jem.20130736_JEM_20130736_TableS2.xlsx-sig6nolsc_txt-Unnamed_625
Caption: Supplemental Material

Genes (10): BCAM, FHL1, HRK, PDK2, SLC45A3, AFG2B, PARVB, PDGFC, SORL1, SAP30BP
Column: supp_jem.20130736_JEM_20130736_TableS2.xlsx-sig6nolsc_txt-Unnamed_626
Caption: Supplemental Material

Genes (10): PARVG, LY6E, HS3ST1, PDLIM2, PDLIM3, SPCS2, SP1, CENPK, HDAC10, SLC6A14
Column: supp_jem.20130736_JEM_20130736_TableS2.xlsx-sig6nolsc_txt-Unnamed_627
Caption: Supplemental Material

Genes (11): SPAG5, PCDH18, SLC6A6, PDZK1IP1, HDLBP, SPHK1, PDLIM4, FLCN, HSF1, LYN, MAU2
Column: supp_jem.20130736_JEM_20130736_TableS2.xlsx-sig6nolsc_txt-Unnamed_628
Caption: Supplemental Material

Genes (10): HSPA12B, SBNO2, SLC6A8, SPRY4, LYPLA2, PCNX2, PDLIM7, HEATR1, PEA15, SPIN3
Column: supp_jem.20130736_JEM_20130736_TableS2.xlsx-sig6nolsc_txt-Unnamed_629
Caption: Supplemental Material

Genes (9): SLK, HSPA5, HERPUD1, LYST, SPTLC2, PELI1, PFDN4, PCOLCE2, SPTBN1
Column: supp_jem.20130736_JEM_20130736_TableS2.xlsx-sig6nolsc_txt-Unnamed_630
Caption: Supplemental Material

Genes (9): SRD5A1, PFKL, PHC1, SQOR, HES6, MADD, PCSK6, LRTM1, SLU7
Column: supp_jem.20130736_JEM_20130736_TableS2.xlsx-sig6nolsc_txt-Unnamed_631
Caption: Supplemental Material

Genes (10): MAFF, CEMIP, HTR2A, PHF1, PDCD11, PGBD2, HEY1, SRF, ADIG, SRCAP
Column: supp_jem.20130736_JEM_20130736_TableS2.xlsx-sig6nolsc_txt-Unnamed_632
Caption: Supplemental Material

Genes (10): INTS5, HTR7, MAFG, UBE2K, PDCD4, SSR3, PHF21A, SRP19, SMARCE1, CPQ
Column: supp_jem.20130736_JEM_20130736_TableS2.xlsx-sig6nolsc_txt-Unnamed_633
Caption: Supplemental Material

Genes (9): HTRA2, PDCD5, PHIP, ST3GAL1, SSR4, MALL, SMS, PGM5, HIPK1
Column: supp_jem.20130736_JEM_20130736_TableS2.xlsx-sig6nolsc_txt-Unnamed_634
Caption: Supplemental Material

Genes (9): KLC2, HIPK2, PHC3, PDK1, STAT1, IBSP, SNRNP70, MAN1A1, PHLPP1
Column: supp_jem.20130736_JEM_20130736_TableS2.xlsx-sig6nolsc_txt-Unnamed_635
Caption: Supplemental Material

Genes (9): HIRA, PDRG1, MAP2K2, PHLDA3, STAT5B, ICA1, KLF4, SNX10, STAT3
Column: supp_jem.20130736_JEM_20130736_TableS2.xlsx-sig6nolsc_txt-Unnamed_636
Caption: Supplemental Material

Genes (9): KLHDC3, STK24, MAP2K3, PIGR, HSPA13, HIVEP2, PEG3, SNX4, ICAM2
Column: supp_jem.20130736_JEM_20130736_TableS2.xlsx-sig6nolsc_txt-Unnamed_637
Caption: Supplemental Material

Genes (10): STK38L, PELP1, ICMT, KLKB1, PHYHD1, SOAT1, PIP5K1C, MAP3K9, HK2, STIL
Column: supp_jem.20130736_JEM_20130736_TableS2.xlsx-sig6nolsc_txt-Unnamed_638
Caption: Supplemental Material

Genes (10): SOCS5, STK17B, STX12, PEMT, PFDN6, PIWIL1, IDUA, PIAS1, KMO, MAP4
Column: supp_jem.20130736_JEM_20130736_TableS2.xlsx-sig6nolsc_txt-Unnamed_639
Caption: Supplemental Material

Genes (10): KPNA1, TAF1A, AURKA, MAPK11, SORT1, IGF1, PIAS3, TWNK, HLA-A, PKD1L1
Column: supp_jem.20130736_JEM_20130736_TableS2.xlsx-sig6nolsc_txt-Unnamed_640
Caption: Supplemental Material

Genes (9): SUCLG2, PES1, KRT10, MAPK12, PIGC, TAP1, PKHD1L1, HLA-B, SPG7
Column: supp_jem.20130736_JEM_20130736_TableS2.xlsx-sig6nolsc_txt-Unnamed_641
Caption: Supplemental Material

Genes (10): SPHK1, PFDN2, MAPK14, PIGP, KMT5B, IGFALS, PKMYT1, HLA-E, TBC1D8, KRT20
Column: supp_jem.20130736_JEM_20130736_TableS2.xlsx-sig6nolsc_txt-Unnamed_642
Caption: Supplemental Material

Genes (10): SV2B, PFKM, PKNOX1, PSMC3IP, KRT7, IGFBP5, MAPK3, SPINK1, PIGX, HLA-F
Column: supp_jem.20130736_JEM_20130736_TableS2.xlsx-sig6nolsc_txt-Unnamed_643
Caption: Supplemental Material

Genes (8): HLA-G, SPINT1, PHB1, PLA2G5, MAPKAPK2, SYNCRIP, PIK3R1, TCAP
Column: supp_jem.20130736_JEM_20130736_TableS2.xlsx-sig6nolsc_txt-Unnamed_644
Caption: Supplemental Material

Genes (9): KRT83, TCF7L2, PHF20, SPINT2, PI4KA, PLA2G6, HLCS, MAPRE3, TACC3
Column: supp_jem.20130736_JEM_20130736_TableS2.xlsx-sig6nolsc_txt-Unnamed_645
Caption: Supplemental Material

Genes (10): TAF15, PIM1, HM13, KRT86, TCP11, PHKA1, SPPL2A, MARK1, CADM4, PLCD1
Column: supp_jem.20130736_JEM_20130736_TableS2.xlsx-sig6nolsc_txt-Unnamed_646
Caption: Supplemental Material

Genes (9): HMGA1, MARK2, PIGH, PLCE1, TAF9, TFG, PINK1, IL12RB1, SPRR1A
Column: supp_jem.20130736_JEM_20130736_TableS2.xlsx-sig6nolsc_txt-Unnamed_647
Caption: Supplemental Material

Genes (9): PISD, SPRR2A, LAD1, TFPI2, PIGW, PLD4, IL17C, TCERG1, HMGA2
Column: supp_jem.20130736_JEM_20130736_TableS2.xlsx-sig6nolsc_txt-Unnamed_648
Caption: Supplemental Material

Genes (10): TFAP2A, SPTLC2, HMGCS1, MAST2, PLEKHA8, IL17RE, LAMB2, TGM2, PITPNM1, PLA2G4A
Column: supp_jem.20130736_JEM_20130736_TableS2.xlsx-sig6nolsc_txt-Unnamed_649
Caption: Supplemental Material

Genes (10): PITX2, SQOR, IL1RAPL1, LARP4B, HNRNPAB, MBD2, PLAC9, THADA, TFF3, PLN
Column: supp_jem.20130736_JEM_20130736_TableS2.xlsx-sig6nolsc_txt-Unnamed_650
Caption: Supplemental Material

Genes (10): SRC, PLXNA4, THBD, HNRNPC, LARP6, PJA2, PLTP, MBNL3, THRAP3, BPNT2
Column: supp_jem.20130736_JEM_20130736_TableS2.xlsx-sig6nolsc_txt-Unnamed_651
Caption: Supplemental Material

Genes (10): PMM2, TICAM2, LDLR, HNRNPD, SLC25A40, TIMP1, ING5, PKD1, SRPK2, PMS2
Column: supp_jem.20130736_JEM_20130736_TableS2.xlsx-sig6nolsc_txt-Unnamed_652
Caption: Supplemental Material

Genes (10): SSR4, PKIA, MCM3, PNKP, PMS1, INPP5D, HNRNPF, LDLRAP1, TM4SF1, TIMP1
Column: supp_jem.20130736_JEM_20130736_TableS2.xlsx-sig6nolsc_txt-Unnamed_653
Caption: Supplemental Material

Genes (10): PNMA6A, CEMIP2, PLCG2, HNRNPH1, PMS2, ST14, INSL3, MCM4, TLE3, MBOAT7
Column: supp_jem.20130736_JEM_20130736_TableS2.xlsx-sig6nolsc_txt-Unnamed_654
Caption: Supplemental Material

Genes (9): LGALS1, INSL5, PLD2, STARD3NL, HNRNPH3, CDC50B, MCM7, SEC62, PNPLA2
Column: supp_jem.20130736_JEM_20130736_TableS2.xlsx-sig6nolsc_txt-Unnamed_655
Caption: Supplemental Material

Genes (10): PNPO, INSRR, TMCC1, LGALS3BP, TMEM40, HNRNPK, PLEKHA2, MDFIC, POF1B, STAT2
Column: supp_jem.20130736_JEM_20130736_TableS2.xlsx-sig6nolsc_txt-Unnamed_656
Caption: Supplemental Material

Genes (10): LGALS8, PDX1, MDH2, PLEKHA5, POFUT1, TMCO4, TMEM45A, PNPT1, STK11, HNRNPM
Column: supp_jem.20130736_JEM_20130736_TableS2.xlsx-sig6nolsc_txt-Unnamed_657
Caption: Supplemental Material

Genes (10): STK17B, POFUT1, POFUT2, RXYLT1, LHPP, DRC11, MDK, VMP1, PLEKHG2, HNRNPU
Column: supp_jem.20130736_JEM_20130736_TableS2.xlsx-sig6nolsc_txt-Unnamed_658
Caption: Supplemental Material

Genes (9): TMPO, POLD2, STRN, IQCC, PLP1, TMPRSS2, ME1, LIME1, POLH
Column: supp_jem.20130736_JEM_20130736_TableS2.xlsx-sig6nolsc_txt-Unnamed_659
Caption: Supplemental Material

Genes (10): TIPE1, DRC10, TNFAIP1, POLG2, HOMER1, POU4F1, STX7, MECP2, PLP2, LSR
Column: supp_jem.20130736_JEM_20130736_TableS2.xlsx-sig6nolsc_txt-Unnamed_660
Caption: Supplemental Material

Genes (10): TNPO1, PPARA, HOMER3, POLR1B, SURF4, PLS3, LMBRD1, IRF2BP2, TNFAIP8, MED9
Column: supp_jem.20130736_JEM_20130736_TableS2.xlsx-sig6nolsc_txt-Unnamed_661
Caption: Supplemental Material

Genes (10): TNPO2, POLR1C, PPFIA3, MEF2C, IRF4, HPCAL1, BPIFA1, SYT8, LMNA, TNFRSF11B
Column: supp_jem.20130736_JEM_20130736_TableS2.xlsx-sig6nolsc_txt-Unnamed_662
Caption: Supplemental Material

Genes (10): PLXDC2, TNFRSF1A, ITGA2B, HPR, POLR2D, MEOX1, EPCAM, TOB2, PPIB, LMO3
Column: supp_jem.20130736_JEM_20130736_TableS2.xlsx-sig6nolsc_txt-Unnamed_663
Caption: Supplemental Material

Genes (9): TACSTD2, TNFRSF21, POLR2F, ITGAL, TOMM34, MFHAS1, PPP1R3F, HPSE, PLXNA3
Column: supp_jem.20130736_JEM_20130736_TableS2.xlsx-sig6nolsc_txt-Unnamed_664
Caption: Supplemental Material

Genes (9): TNIP2, HR, TOP1, PPP2R2B, POLR2J2, MFN2, TAF13, NMRK2, PNCK
Column: supp_jem.20130736_JEM_20130736_TableS2.xlsx-sig6nolsc_txt-Unnamed_665
Caption: Supplemental Material

Genes (9): TOP2A, HRAS, POLR3E, TAGLN2, MGAT4B, PNKD, TOMM34, ITGB7, PPP2R5C
Column: supp_jem.20130736_JEM_20130736_TableS2.xlsx-sig6nolsc_txt-Unnamed_666
Caption: Supplemental Material

Genes (8): ITPK1, PNRC1, TOP3A, TALDO1, PQBP1, POLR3G, TOR1AIP1, KRR1
Column: supp_jem.20130736_JEM_20130736_TableS2.xlsx-sig6nolsc_txt-Unnamed_667
Caption: Supplemental Material

Genes (7): PNRC2, POLR3H, TOR1B, HRH1, TANC1, ITPKB, TOPBP1
Column: supp_jem.20130736_JEM_20130736_TableS2.xlsx-sig6nolsc_txt-Unnamed_668
Caption: Supplemental Material

Genes (8): POLR3K, TAP2, POGZ, TPX2, TPST1, PRB4, JUND, PRMT1
Column: supp_jem.20130736_JEM_20130736_TableS2.xlsx-sig6nolsc_txt-Unnamed_669
Caption: Supplemental Material

Genes (8): POLRMT, TAPBP, KRT73, PRDM8, TRA2A, PRMT8, POSTN, TPST2
Column: supp_jem.20130736_JEM_20130736_TableS2.xlsx-sig6nolsc_txt-Unnamed_670
Caption: Supplemental Material

Genes (8): KRT74, TREX1, POU2F1, TRAFD1, TAX1BP3, PRKAA2, HS3ST1, POMZP3
Column: supp_jem.20130736_JEM_20130736_TableS2.xlsx-sig6nolsc_txt-Unnamed_671
Caption: Supplemental Material

Genes (8): HS6ST2, KLHL29, TRIB1, TCEAL8, PRKCA, PPAT, PLPP3, TRIM26
Column: supp_jem.20130736_JEM_20130736_TableS2.xlsx-sig6nolsc_txt-Unnamed_672
Caption: Supplemental Material

Genes (9): TRIM45, TRIB2, PPARGC1A, PPIB, TCIRG1, PRKCG, KCNAB2, HSD17B12, LOXL1
Column: supp_jem.20130736_JEM_20130736_TableS2.xlsx-sig6nolsc_txt-Unnamed_673
Caption: Supplemental Material

Genes (9): TRIB3, KCNC2, TCN2, HSF1, PPCDC, PRLR, TRIM59, PLPPR2, PPIF
Column: supp_jem.20130736_JEM_20130736_TableS2.xlsx-sig6nolsc_txt-Unnamed_674
Caption: Supplemental Material

Paper: PMC3892968 (part 7 of 10)
